Paper: PMC12177084
Gene lists read by software from the paper's tables and supplementary files (Rummagene). Names were converted to human gene symbols, whatever the organism studied; row order is not kept.

Column: 41467_2025_60513_MOESM7_ESM.csv--Gene; 41467_2025_60513_MOESM12_ESM.csv--ENSG; 41467_2025_60513_MOESM15_ESM.xlsx-Figure_2B-Gene; 41467_2025_60513_MOESM15_ESM.xlsx-Figure_S3D-Confounder-corrected
Genes (327): ABCA12, ABCF2, ACADL, ACER1, ADAMDEC1, AIM2, ALOX12, ANKRD30A, ANO9, AP1M2, APC, B4GALNT4, BARX2, BICDL2, BNIPL, BRAP, BSPRY, BTNL3, C1orf210, CALML5, CAMSAP3, CARD11, CARD14, CARMIL2, CBLC, CCDC163, CCDC78, CCL28, CD19, CD22, CD24, CD37, CD79A, CD79B, CDC42BPA, CDC42BPG, CDH1, CDH3, CDYL2, CELA3A, CEP89, CGN, CHDH, CLDN3, CLDN4, CLDN8, CLEC12A, CLPS, CLPSL1, CMTM4, CNKSR1, CNR2, COG1, COL17A1, COL4A3, COL7A1, CPA1, CRB3, CRCT1, CRIPTO, CRISP3, CRTC1, CTRB1, CTRB2, CXADR, CYP4F22, CYP4F3, CYSRT1, DAPP1, DDOST, DDX3Y, DENND6B, DERL3, DEXI, DGAT2, DHRS3, DOCK5, DSG1, EHF, EIF1AY, ELAPOR1, ELF3, ELMO3, EPCAM, EPHA1, EPS8L1, ERAP2, ESPN, ESRP1, ESRP2, EVPL, FAAH2, FAM20C, FAM25A, FAM32A, FAM78A, FAM9C, FBXL16, FCMR, FCN2, FCRL5, FGFBP2, FOXA1, FXYD3, GABRP, GALNT3, GATA2, GATA3, GCNT2, GGT6, GGTLC2, GIMAP1, GNA15, GPR108, GPR15, GPT, GRB7, GRHL2, GSTM1, GSTM4, GSTO2, HABP4, HAND1, HAPLN3, HBA1, HBD, HLA-DQA2, HOOK1, HORMAD1, HSPB6, IGFL1, IGSF3, IGSF9, IL20RA, IL24, IQANK1, IRX4, IRX5, ITGAE, JCHAIN, KCNAB2, KDF1, KDM5D, KIF1C, KLC3, KLK5, KRT1, KRT13, KRT14, KRT15, KRT17, KRT18, KRT19, KRT23, KRT4, KRT5, KRT6B, KRT78, KRT8, KRT80, KRTCAP3, LAMTOR3, LARGE2, LGALS7, LIMD2, LIPF, LIPH, LMTK3, LY86, LYPD3, MAP2K7, MAP3K14, MAP4K1, MARVELD3, MLC1, MNMIP1, MRPL24, MTIF2, MZB1, NAXE, NECTIN4, NHSL3, NIBAN3, NMB, NPIPA5, NPIPA6, NPIPB15, NPIPB2, NPTX1, NSUN7, NTF4, NUDCD1, NUPR2, OVOL2, OXTR, P2RX5, PACSIN2, PARP15, PATJ, PEX10, PEX16, PGS1, PILRA, PKP3, PLA2G4D, PLAAT3, PLCH2, PLEKHN1, PLEKHS1, PLPP4, PNLIP, PNRC1, POU2AF1, PPP4C, PRKCZ, PROM2, PRR15L, PRR33, PRR36, PRRG2, PRSS1, PRSS16, PRSS2, PRSS22, PRSS3, PRSS8, PTRHD1, PYCARD, PYCR2, RAB17, RAB25, RAP1GAP, RASEF, RBFOX3, REEP6, RHOD, RHOV, RHOXF1, RHPN2, RIPK4, RNF39, RNF43, RPS26, RPS4Y1, RTL10, RTN4, RUVBL2, S100A14, S1PR4, SALL1, SBSN, SCGB1D2, SCGB2A2, SCNN1A, SEPSECS, SERPINB5, SH2D3A, SH3BP4, SHROOM3, SIRAL2, SLAMF7, SLC16A6, SLC22A31, SLC35A2, SLC44A2, SLC44A4, SLC66A2, SMAD4, SMIM22, SMIM24, SMIM5, SMPDL3B, SNX20, SP140, SPDEF, SPINK7, SPINT1, SPINT2, SPRR2D, SPRR3, SPRYD3, STAC2, STAP1, SUDS3, SYNE4, SYNGR1, SYTL1, TACSTD2, TBC1D10C, TBC1D3L, TBX4, TFAP2A, TFAP2B, TFAP2C, THPO, TIMM22, TJP3, TMC8, TMEM125, TMEM184A, TMEM208, TMEM69, TMPRSS13, TMPRSS2, TNS4, TOR1B, TP53INP2, TP63, TRAF3IP3, TRIM29, TRPA1, TRPS1, TTC22, TXNDC15, UBE3C, USP21, USP43, USP9Y, UVRAG, VPS13C, VTCN1, WFDC10B, WFDC2, WWC1, YIF1A, ZC3H12D, ZNF839

Column: 41467_2025_60513_MOESM8_ESM.csv--colon; 41467_2025_60513_MOESM15_ESM.xlsx-Figure_5C-Gene1
Genes (261): ABCA12, ABCF2, ACADL, ACER1, ADAMDEC1, AIM2, ALOX12, ANKRD30A, ANO9, AP1M2, B4GALNT4, BARX2, BICDL2, BNIPL, BRAP, BSPRY, C1orf210, CALML5, CAMSAP3, CARD11, CARD14, CARMIL2, CBLC, CCDC78, CCL28, CD19, CD22, CD24, CD37, CD79A, CD79B, CDC42BPA, CDC42BPG, CDH1, CDH3, CEP89, CGN, CHDH, CLDN3, CLDN4, CLDN8, CMTM4, CNKSR1, CNR2, COG1, COL17A1, COL4A3, COL7A1, CRB3, CRCT1, CRISP3, CRTC1, CXADR, CYP4F22, CYP4F3, CYSRT1, DAPP1, DDOST, DENND6B, DERL3, DGAT2, DOCK5, DSG1, EHF, ELAPOR1, ELF3, ELMO3, EPCAM, EPHA1, EPS8L1, ESPN, ESRP1, ESRP2, EVPL, FAAH2, FAM25A, FAM32A, FAM78A, FBXL16, FCMR, FCN2, FCRL5, FOXA1, FXYD3, GABRP, GALNT3, GATA2, GATA3, GCNT2, GGT6, GPR15, GPT, GRB7, GRHL2, GSTM4, GSTO2, HABP4, HAND1, HBA1, HOOK1, HSPB6, IGFL1, IGSF3, IGSF9, IL20RA, IL24, IQANK1, IRX4, IRX5, ITGAE, JCHAIN, KCNAB2, KDF1, KIF1C, KLC3, KLK5, KRT1, KRT14, KRT15, KRT17, KRT18, KRT19, KRT23, KRT5, KRT6B, KRT78, KRT8, KRT80, KRTCAP3, LAMTOR3, LARGE2, LGALS7, LIMD2, LIPH, LMTK3, LY86, LYPD3, MAP3K14, MAP4K1, MARVELD3, MNMIP1, MRPL24, MZB1, NAXE, NECTIN4, NHSL3, NIBAN3, NPTX1, NSUN7, NTF4, NUDCD1, OVOL2, OXTR, P2RX5, PACSIN2, PARP15, PATJ, PEX16, PGS1, PILRA, PKP3, PLA2G4D, PLAAT3, PLCH2, PLEKHN1, PLEKHS1, PNRC1, POU2AF1, PPP4C, PRKCZ, PROM2, PRR15L, PRR36, PRRG2, PRSS16, PRSS22, PRSS3, PRSS8, PTRHD1, PYCR2, RAB17, RAB25, RAP1GAP, RASEF, RBFOX3, REEP6, RHOD, RHOV, RHPN2, RIPK4, RNF39, RNF43, RUVBL2, S100A14, S1PR4, SALL1, SBSN, SCGB1D2, SCGB2A2, SCNN1A, SEPSECS, SERPINB5, SH2D3A, SH3BP4, SHROOM3, SLAMF7, SLC16A6, SLC35A2, SLC44A2, SLC44A4, SLC66A2, SMAD4, SMIM22, SMIM5, SMPDL3B, SNX20, SP140, SPDEF, SPINK7, SPINT1, SPINT2, SPRR2D, SPRYD3, STAC2, STAP1, SYNE4, SYNGR1, SYTL1, TACSTD2, TBC1D10C, TFAP2A, TFAP2B, TFAP2C, THPO, TIMM22, TJP3, TMC8, TMEM125, TMEM184A, TMEM208, TMEM69, TMPRSS13, TMPRSS2, TNS4, TOR1B, TP63, TRAF3IP3, TRIM29, TRPA1, TRPS1, TTC22, TXNDC15, USP43, UVRAG, VPS13C, VTCN1, WFDC2, WWC1, YIF1A, ZC3H12D, ZNF839

Column: 41467_2025_60513_MOESM8_ESM.csv--intestine; 41467_2025_60513_MOESM15_ESM.xlsx-Figure_5C-Gene2
Genes (257): ABCA12, ABCF2, ACADL, ACER1, ADAMDEC1, AIM2, ALOX12, ANKRD30A, ANO9, AP1M2, B4GALNT4, BARX2, BICDL2, BNIPL, BRAP, BSPRY, C1orf210, CALML5, CAMSAP3, CARD11, CARD14, CARMIL2, CBLC, CCDC78, CCL28, CD19, CD22, CD24, CD37, CD79A, CDC42BPA, CDC42BPG, CDH1, CDH3, CEP89, CGN, CHDH, CLDN3, CLDN4, CLDN8, CMTM4, CNKSR1, CNR2, COG1, COL17A1, COL4A3, COL7A1, CRB3, CRCT1, CRISP3, CRTC1, CXADR, CYP4F22, CYP4F3, CYSRT1, DAPP1, DDOST, DENND6B, DERL3, DGAT2, DOCK5, DSG1, EHF, ELAPOR1, ELF3, ELMO3, EPCAM, EPHA1, EPS8L1, ESPN, ESRP1, ESRP2, EVPL, FAAH2, FAM25A, FAM32A, FAM78A, FBXL16, FCMR, FCN2, FCRL5, FOXA1, FXYD3, GABRP, GALNT3, GATA2, GATA3, GCNT2, GGT6, GPR15, GPT, GRB7, GRHL2, GSTM4, GSTO2, HABP4, HAND1, HBA1, HOOK1, IGFL1, IGSF3, IGSF9, IL20RA, IL24, IQANK1, IRX4, IRX5, ITGAE, JCHAIN, KCNAB2, KDF1, KIF1C, KLC3, KLK5, KRT1, KRT14, KRT15, KRT17, KRT18, KRT19, KRT23, KRT5, KRT6B, KRT78, KRT8, KRT80, KRTCAP3, LAMTOR3, LARGE2, LGALS7, LIMD2, LIPH, LMTK3, LY86, LYPD3, MAP3K14, MAP4K1, MARVELD3, MNMIP1, MRPL24, MZB1, NAXE, NECTIN4, NHSL3, NIBAN3, NPTX1, NSUN7, NTF4, NUDCD1, OVOL2, OXTR, P2RX5, PACSIN2, PARP15, PATJ, PEX16, PGS1, PILRA, PKP3, PLA2G4D, PLAAT3, PLCH2, PLEKHN1, PLEKHS1, PNRC1, POU2AF1, PPP4C, PRKCZ, PROM2, PRR15L, PRR33, PRR36, PRRG2, PRSS16, PRSS8, PTRHD1, PYCR2, RAB17, RAB25, RAP1GAP, RASEF, RBFOX3, REEP6, RHOD, RHOV, RHPN2, RIPK4, RNF39, RNF43, RUVBL2, S100A14, S1PR4, SALL1, SBSN, SCGB1D2, SCGB2A2, SCNN1A, SEPSECS, SERPINB5, SH2D3A, SH3BP4, SHROOM3, SLC16A6, SLC35A2, SLC44A2, SLC44A4, SLC66A2, SMAD4, SMIM22, SMIM5, SMPDL3B, SNX20, SP140, SPDEF, SPINK7, SPINT1, SPINT2, SPRR2D, SPRYD3, STAC2, STAP1, SYNE4, SYNGR1, SYTL1, TACSTD2, TBC1D10C, TFAP2A, TFAP2B, TFAP2C, THPO, TIMM22, TJP3, TMC8, TMEM125, TMEM184A, TMEM208, TMEM69, TMPRSS13, TMPRSS2, TNS4, TOR1B, TP63, TRAF3IP3, TRIM29, TRPA1, TRPS1, TTC22, TXNDC15, USP43, UVRAG, VPS13C, VTCN1, WFDC2, WWC1, YIF1A, ZC3H12D, ZNF839

Column: 41467_2025_60513_MOESM10_ESM.csv--ENSG
Genes (65): ANO9, AP1M2, B4GALNT4, BICDL2, C1orf210, CDC42BPG, CDH3, CLDN8, COL7A1, CRB3, EHF, EPCAM, EPHA1, EVPL, FBXL16, FXYD3, GGT6, GRB7, GSTO2, IGSF3, IGSF9, IQANK1, IRX4, KDF1, KLC3, KLK5, KRT15, KRT6B, LARGE2, LMTK3, LYPD3, NECTIN4, NHSL3, NTF4, OXTR, PKP3, PLCH2, PLEKHS1, PRKCZ, PROM2, PRSS8, RAB25, RHOV, RIPK4, RNF39, RNF43, S100A14, SCNN1A, SLC44A4, SMIM22, SPINT1, STAC2, SYNE4, SYTL1, TBX4, TFAP2C, TMEM125, TMPRSS13, TMPRSS2, TNS4, TP63, TRIM29, TRPS1, TTC22, WFDC2

Column: 41467_2025_60513_MOESM15_ESM.xlsx-Figure_5B-Gene_Name
Genes (17): ABCF2, AIM2, ALOX12, CCDC78, COG1, DSG1, KRT1, KRT15, LIMD2, OXTR, PGS1, S1PR4, SALL1, SLC35A2, SPINK7, SPINT1, SPINT2

Column: 41467_2025_60513_MOESM15_ESM.xlsx-Figure_6B-ENSG; 41467_2025_60513_MOESM15_ESM.xlsx-Figure_6B-Gene_Name; 41467_2025_60513_MOESM15_ESM.xlsx-Figure_6C-ENSG; 41467_2025_60513_MOESM15_ESM.xlsx-Figure_6C-Gene_Name
Genes (139): ANKRD30A, ANO9, AP1M2, B4GALNT4, BARX2, BICDL2, BNIPL, BSPRY, C1orf210, CAMSAP3, CARD14, CBLC, CCL28, CD24, CDC42BPG, CDH1, CDH3, CGN, CHDH, CLDN3, CLDN4, CLDN8, CNKSR1, COL17A1, COL7A1, CRB3, CXADR, EHF, ELAPOR1, ELF3, ELMO3, EPCAM, EPHA1, EPS8L1, ESPN, ESRP1, ESRP2, EVPL, FAAH2, FBXL16, FOXA1, FXYD3, GABRP, GALNT3, GATA3, GCNT2, GGT6, GRB7, GRHL2, GSTO2, HOOK1, IGSF3, IGSF9, IL20RA, IQANK1, IRX4, IRX5, KDF1, KLC3, KLK5, KRT14, KRT15, KRT17, KRT18, KRT19, KRT23, KRT5, KRT6B, KRT8, KRT80, KRTCAP3, LARGE2, LIPH, LMTK3, LYPD3, MARVELD3, MNMIP1, NECTIN4, NHSL3, NSUN7, NTF4, OVOL2, OXTR, PATJ, PKP3, PLCH2, PLEKHN1, PLEKHS1, PRKCZ, PROM2, PRR15L, PRR36, PRRG2, PRSS16, PRSS22, PRSS8, RAB17, RAB25, RAP1GAP, RASEF, RHOV, RHPN2, RIPK4, RNF39, RNF43, S100A14, SCGB1D2, SCGB2A2, SCNN1A, SERPINB5, SH2D3A, SHROOM3, SLC44A4, SMIM22, SMPDL3B, SPDEF, SPINT1, SPINT2, STAC2, SYNE4, SYTL1, TACSTD2, TFAP2A, TFAP2B, TFAP2C, TJP3, TMEM125, TMEM184A, TMPRSS13, TMPRSS2, TNS4, TP63, TRIM29, TRPS1, TTC22, USP43, VTCN1, WFDC2, WWC1

Column: 41467_2025_60513_MOESM15_ESM.xlsx-Figure_S7-ENSG; 41467_2025_60513_MOESM15_ESM.xlsx-Figure_S7-Gene_Name
Genes (5): DDX3Y, EIF1AY, KDM5D, RPS4Y1, USP9Y
